Paper: PMC10864387
Gene lists read by software from the paper's tables and supplementary files (Rummagene). Names were converted to human gene symbols, whatever the organism studied; row order is not kept.

Column: 41467_2024_45712_MOESM1_ESM.pdf-0-Name
Genes (15): CD274, CD80, CEACAM4, TNFSF9, STAT1, GPC3, CD86, PDCD1LG2, MUC1, VTCN1, VSIR, PROM1, CD276, CEACAM18, HKDC1

Column: 41467_2024_45712_MOESM4_ESM.xlsx-Fig_2i-Unnamed_1
Genes (17): MUC1, VTCN1, CD226, CD276, CD86, CD274, CD80, PVR, PDCD1LG2, TNFSF9, VSIR, CEACAM18, PROM1, GPC3, TNFSF4, CEACAM4, CD70

Column: 41467_2024_45712_MOESM4_ESM.xlsx-Supplementary_Fig_1a-Unnamed_1; 41467_2024_45712_MOESM4_ESM.xlsx-Supplementary_Fig_1a-Unnamed_7
Genes (56): G6PC1, LDHC, IDH2, PCK1, IDH1, ALDOB, GPI, HKDC1, UGT1A10, PGAM1, PFKL, GCK, HK1, SDHD, HK2, TALDO1, PGAM5, PGK1, PGD, HK3, LDHB, SDHB, TKT, PDHX, FBP1, LDHA, PGLS, PCK2, ENO3, ENO2, PDHB, G6PD, UGT1A6, ENO4, PGAM2, CS, PGAM4, ACO1, MDH2, ALDOA, GAPDH, UGT2B11, ENO1, PYGL, MDH1, PFKFB2, KHK, FBP2, SDHA, PC, PFKFB1, ACO2, PKLR, SDHC, GYS1, PFKFB3
